Source: Rummagene, which extracts columns of genes from supplementary tables. Genes are given as human symbols even where the study used another organism, and not in the table's order.

Genes (6): BBC3 CDKN1A FDXR GADD45A MDM2 XPC
Column: 411_2023_1033_MOESM1_ESM.docx-5-_
Caption: Supplementary file1 (DOCX 4343 KB)

Paper: PMC10356679
